Paper: PMC10984871
Source: Rummagene, which extracts columns of genes from supplementary tables. Genes are given as human symbols even where the study used another organism, and not in the table's order.

Column: 1672-9145-2024-56-2-255.nxml--Seraut_cluster
Genes (9): C6, C7, C12orf57, C3, C2, C9, C4A, SUPT20H, C5

Column: 23155Supplementary_data.pdf-0-Name
Genes (18): CLEC14A, FLT1, PLVAP, EGFL7, GNG11, PECAM1, SPARCL1, AQP1, EPAS1, RAMP3, PLPP1, CLDN5, RNASE1, EDNRB, EMCN, CALCRL, A2M, RAMP2

Column: 23155Supplementary_data.pdf-1-PODXL
Genes (19): KDR, VWA1, TMEM88, LDB2, MMRN2, SLCO2A1, APOLD1, CD34, PTPRB, PDGFD, COL15A1, ADGRL4, TM4SF18, CD93, TCF4, IGFBP7, ABCG2, TMEM204, RGCC

Column: 23155Supplementary_data.pdf-2-CYYR1
Genes (19): NOTCH4, ROBO4, JAM2, MYCT1, PIK3R3, PALMD, APLNR, GRB10, LIMS2, ZEB1, THBD, CDA, TEK, FAM167B, PLAT, ACVRL1, FZD4, NOSTRIN, LMO2

Column: 23155Supplementary_data.pdf-3-TMEM150C
Genes (19): ADCY4, SPRY4, MCF2L, GIMAP7, PDGFB, ACE, SOX17, FGD5, ARHGEF15, CLEC3B, NES, ERG, NRN1, GIMAP8, SMTN, RASIP1, AFAP1L1, TMEM47, SHANK3

Column: 23155Supplementary_data.pdf-4-SH2D3C
Genes (9): GIMAP6, PLAC9, IFITM2, TAMALIN, LRRC8C, KLF2, FLI1, SOCS2, GIMAP1
